Paper: PMC8441843 (part 2 of 2)
Gene lists read by software from the paper's tables and supplementary files (Rummagene). Names were converted to human gene symbols, whatever the organism studied; row order is not kept.

Column: mmc8.xlsx-in_old_group-Gene_names
Caption: Supplemental Table S8
Genes (2419): HDHD5, MRPS23, STAMBPL1, SEC61B, MED17, MAMDC2, INO80, DNAJC8, MORF4L1, EXOSC7, PRORP, NOB1, SRM, WRNIP1, RPS9, TSN, ERO1A, ZC3H11A, PHF6, PYCR1, RPS3, NUP205, RPL32, SUMO1, IPO5, PDIA6, MGAT5, RXRB, TXLNA, LRRC41, CYP2S1, TIMM10, PKP3, ZRANB2, DNAJB11, ERH, MNAT1, SBNO1, XPO1, UTP3, ANKLE2, CAPG, ITGAL, FYCO1, RFTN1, LBR, ARL5B, ABCB8, MED12, TOR4A, VAMP8, NAA10, NUDT1, INTS3, ZNRD2, GLT8D1, AKAP8, SRSF5, SLIRP, ORC3, AATF, CAV2, VAT1L, RMND1, AGT, DKC1, PNPT1, TOP2B, ERCC5, POLR1A, PPT1, MMP14, RPIA, EPHA2, OSTC, TUBA8, RNASEH2A, PPP1R10, PPAT, RBBP4, SNRNP200, CASK, PARVA, NADK, SLC35B2, AKAP17A, THADA, DHX29, NCF2, SLC25A5, CNOT6L, BPTF, DDI2, EMP2, OSBPL1A, CSTF3, PLRG1, DARS2, RRAS2, SMC6, NUP214, GPX3, VKORC1L1, PPP1CC, BCHE, ERMP1, RPS5, NFU1, SMARCA4, TBCD, PLAUR, LMCD1, ATP6V0D1, MCM5, STEAP3, TF, MAB21L2, KPNA2, EPB41L3, RCC1L, FOLR2, C7, RNF114, NUP107, LSM2, NBEA, LGALS1, CBX3, LAS1L, GNAQ, TMEM160, CARHSP1, PPIB, PTPMT1, PGM3, PRTN3, EMG1, EHD1, GPX2, UBE2E1, MRPS7, TANGO2, MRPS2, LAMC1, MACO1, LSM4, CNN2, DHX33, PSMG2, RBM26, MRPL27, PLIN4, SELENOO, HSPD1, SHMT2, EIF3I, BRAT1, NELFA, SRPK2, ABCE1, PTCD3, CD151, LTF, FHL3, ITGA1, ERCC3, KYNU, PABPN1, SNRNP70, TARS1, HSPB6, PSMD13, FYB1, MAP4K4, SAE1, ACBD5, ATL1, ARPIN, GAR1, DHCR7, SUGP2, RASAL1, TAMM41, DDX24, DDOST, ELANE, HNRNPC, RPL14, TPD52L2, NNMT, PRNP, SEH1L, PA2G4, FUS, PPIC, PSME2, HSPG2, ASCC3, MMGT1, TJP2, GOSR1, ARFGEF1, CHMP4B, BUD31, TRA2B, KHSRP, LSAMP, PLXNC1, GLIPR2, ANLN, MCAT, HDGFL2, PHLDA3, NOP10, POLE3, RFC2, PUM3, PPA1, EIF3H, RAD21, AGMAT, CDA, PRP4K, TXNL4A, TP53RK, UBR5, SCAMP4, METTL3, CNOT11, STON1, LAMB3, STXBP1, ZC3H14, AARS2, CFD, ANAPC4, FUCA1, THUMPD1, CFDP1, XRCC1, IRF3, NIBAN1, NDUFA2, TRMT6, AFM, EXOSC1, DHX8, FMR1, GSTM2, NRP2, PDIA5, DDX18, RPRD2, EXOSC6, SRRT, ZNF622, GLMN, VCL, CD34, BMI1, SMC1A, NAGA, RAVER1, RPL15, DAZAP1, ANP32E, TRMT5, F13A1, ANK2, PITRM1, BOP1, CLTA, PDE5A, SNRPD3, SPTLC1, CSTF1, CTTN, ALG3, ABRACL, GNG2, FETUB, NOP2, TRAM1, DR1, LGALS3BP, STXBP2, RRM2, C9orf78, EIF4E2, SPTLC2, RLIG1, WDR89, BET1L, JPH2, BAIAP2L1, TMA7, HERC2, GYG1, CUL4B, EED, WDR4, ABCF3, SEC24D, PARN, MSR1, PLSCR1, MRPL58, GSTM3, ATP6V0A2, NACC1, LYZ, POLR3B, PDE3A, CTR9, CLPTM1L, SPCS2, RBM14, ZC3HC1, ALDH18A1, DOK2, PSMD1, SUGT1, ICAM3, KANK2, ERCC2, BUB3, ARID4B, GNAI1, PFN2, MTMR14, SAP18, AOC3, XPOT, RNF213, SART1, AIF1, HNRNPLL, IDI1, HNRNPL, HSD17B4, RUVBL2, NRBP2, CD63, FNBP1, AP5Z1, SMU1, MXRA7, LAMB2, B4GALT7, DPP3, TAP1, TMEM201, YTHDF3, ZC3H4, PARD6B, SAFB, RPP38, LIG3, ACAP1, PSAP, COL1A2, P3H4, FASTKD2, LONP1, DBR1, MAP1B, AVL9, NUFIP2, WDFY4, THOC7, TBXAS1, WBP11, ZCCHC8, HUWE1, FUBP3, SLC12A7, COIL, SERBP1, PSMC4, NOP9, B4GALT1, GNG7, WDR12, SLC12A2, GALT, SRSF6, DDX56, CCT3, SH3PXD2B, EEF1E1, RMDN1, MRPS16, TMEM147, ENO2, HNRNPD, RPL21, CRIP2, RPS28, TNS1, OAS2, RFX1, PSPC1, CERS2, RBM5, YTHDF2, MSH6, MID1, MATN2, FLNC, RPL27, NOC2L, NME1, TMEM209, BTF3, GMDS, XPO5, RPL28, HNRNPM, TGFB1I1, PLCB1, TBC1D4, PTPRC, RPL11, COX14, AP1G2, CHAMP1, DDX10, FABP5, EXOSC8, CDK9, LMNB1, TMX1, STAT2, PTMA, TRIM16, PRPF40A, RPLP2, ZMIZ1, RBM27, RCOR1, ZCCHC17, MANF, CWC22, CAD, COMT, MRPL12, SMARCD1, HDAC1, DOK3, ATP11C, LARP4B, ADSS2, LONP2, PAK2, DDX46, PRPF8, SNCA, TPT1, RPL12, CYRIB, LAMC2, ARHGEF17, ZNF706, RPS19, RFC3, MFAP5, JAM3, VAMP7, SLC15A4, STAG2, GEMIN5, BTK, RNASEH2B, PLSCR4, SRP14, STX5, RPUSD2, EXOSC2, IK, DDX28, EHD2, POLR2A, SLC2A13, SNAP25, PAPOLA, NPM1, ASPN, RPP40, CPNE1, TBL3, RPS7, ARHGDIB, SUZ12, CYB5B, RBPMS, ACY1, MRPL19, MYLK, PPAN, COL14A1, SERINC5, NSA2, ITGA5, CRNKL1, GPC4, RPL13, PNKP, MTHFD1L, XAB2, MRM3, LPCAT1, NAT10, PYGB, NRDC, PYCR2, DNAJC3, POLR1C, OGN, PSMC3, UQCC2, STMN1, PRPF3, SLMAP, ATP11A, CFL2, PARL, EMC8, GNL2, NCLN, GGH, TACO1, KDM2A, INPP5A, FASN, TMEM214, CDC40, OGT, HLA-A, XRN2, UNC13D, RRP9, ARRB2, YTHDC1, CIAPIN1, APTX, EIF2B3, INTS2, FNBP1L, INTS6, MAOB, ZMYND8, CD74, FECH, CMSS1, PDS5B, RETN, CYP7B1, ATIC, NONO, PAK1IP1, SYN1, ITGA2B, ATP11B, GLS, SLC1A5, PRMT5, KIF2A, HNRNPU, P4HA1, RPL23, NFASC, TCIRG1, MRPS33, NHP2, GNG10, SOD3, PARP1, MRPS17, HMGA1, PRPF6, ADRM1, PSMD12, RSL1D1, MRPL10, DNAJC17, PAN3, IARS1, SDF2L1, PNN, SLC16A3, SPATS2L, UBP1, PCBP3, CBFB, LAMP2, MCM4, AGTRAP, GATAD2A, RABEPK, RPL19, CD5L, DNAJB1, GGCX, MOCS3, APOA4, EXOC6, BTF3L4, ERCC6L, MYEF2, CCDC134, WDR36, PRIM2, ZNF326, EVPL, CTSH, DAD1, TM9SF4, ARFGEF2, DPYSL2, TRMT1, TOMM40, UBAC2, SRP54, HCCS, TXNDC9, PSMD8, CBX5, MRPS28, PGD, MRPS9, SURF4, PTPRS, EIF2B2, AHCYL2, ATF7IP, RPS15A, KLHDC4, PCBP1, MET, XRCC5, LRWD1, GTF2F1, TMEM35A, CLN5, DNAJA3, SENP3, DRG1, GUF1, TM9SF3, PRPF38B, PLBD2, CDC5L, AHCY, SERPINA7, SKAP2, NCOA5, ADH1B, CASP2, DGLUCY, P3H1, TK1, UCHL5, HACD3, QRSL1, MRPL34, CACNA2D1, NEBL, TAF2, EP300, STRBP, TUBB2B, H1-5, PCBP2, MRPS6, NUP160, HNRNPA3, NLE1, CAMP, AP1S1, ARID3A, ARHGEF37, MTO1, GRWD1, CPA3, HYOU1, ITGA7, SH3BGRL3, ARHGEF2, GALNT2, RPS11, MRPL24, AAAS, PELP1, PPM1G, ICAM1, ORC5, UTP25, GSTT1, LACTB2, NAA20, PADI4, TNXB, SSR4, GRPEL1, RUVBL1, SRBD1, DNASE2, ESRP1, SFN, NID1, YTHDF1, PSMD7, GLG1, PALM, ABCA8, CKB, PGK1, U2AF1, RBM45, MSMO1, CDH19, MRPS12, PRKCB, HPRT1, EPX, DUSP3, NFS1, RPS8, SLC25A22, DNAJC15, MEPCE, PPP3CB, PRKDC, ZNF185, EEF1G, DIAPH2, MGAT2, SLC35F6, PTGIS, LYPLA1, PI4K2A, SLC3A2, TMEM97, NPC2, UBAP2L, WDR74, CPSF6, SVIL, SYP, RPS14, A1BG, MIX23, NOL10, TTC27, BCLAF1, EIF2S2, GPX7, UNG, WDR5, ACACA, MAOA, UGT2A3, SLC25A4, MED23, COA7, GEMIN4, MRM1, SYK, CHL1, KDM3B, CTBP2, ZMYM3, EEF1B2, POLB, MTCH2, STAT1, LAMA4, SLC33A1, EVI2B, SMC4, HSD17B10, TRNT1, CHLSN, SH3BP4, THOP1, RPS15, SUPT5H, FARSB, ITGA2, ACSL4, DCK, NAMPT, CNOT1, PTBP3, ADK, SARM1, WDR33, UBA2, SNRPA1, EPHX1, SUMF1, TCP1, NBEAL2, SNRPF, DNMT1, MRPS27, RPS12, GBP4, ZC3H18, PTPN2, ACTN1, THOC6, MCUR1, DNAJB4, SCGN, ARFGAP1, TOMM34, CAB39L, SIGLEC1, NUDT21, NEGR1, IDO1, RAN, SRP9, DDX5, TPPP3, RRAS, GNL3L, BRD4, PGK2, SEC63, DPY19L1, CTSG, CCDC47, NUP54, MAPK13, MTG1, SP100, EMC1, SNRPD1, MYDGF, S100A9, SUMO2, GIT1, DNAH5, WAS, PFKM, DAP3, AKAP8L, DDX6, AXL, BCAP31, DNAJA1, RBMX, PGM5, HCLS1, RABGAP1L, LARP4, RAE1, WDR3, DPH1, TCEA1, DHX57, SDAD1, EML4, PDCD11, CLCA4, CDC16, SMARCC1, SRP72, HSPB7, CA13, SCAF11, LCP1, AMACR, TSR1, CDKN2C, LMO7, ARHGAP4, BTD, RRP8, PDE4D, FASTKD5, FHL1, ATP2C1, LAMA3, COL6A3, CDK1, OXA1L, IRF2BP2, CNOT10, WBP4, MORC2, PTRH2, UBE2I, WDHD1, CHERP, NOS1, PSMB2, HPS3, NCAPH, EIF4E, STK10, HDAC2, SIGMAR1, RBM12, MDH2, ABI3BP, RBM28, HSP90AB1, EXOSC10, DDX17, RER1, NT5C2, DDX52, SLC4A4, CADM4, ABCC1, HSPH1, ORMDL2, IPO11, PISD, HNRNPF, SPINT2, IGF2R, CLIC1, FIP1L1, TAGLN2, SYNPO2, COPB2, NGDN, THOC5, PFDN2, SMARCC2, JAGN1, ZNF638, PRUNE2, OLFM4, PDXK, LRPAP1, TIMMDC1, HNRNPUL1, GLA, TXLNG, BAG2, VAV2, MGME1, RACK1, TPPP, OLFML3, ZNF207, RRP12, CPD, IMPDH1, STX2, PEX14, TAOK3, BOLA2, SUMO3, ZDHHC20, ELOVL5, TMED3, KIF15, INTS8, SAFB2, PSMB9, RAP1A, PDIA4, PTGES3, SLC30A7, ANG, NIPSNAP1, ACP5, RANBP1, PREX1, RPN1, DHX35, L1CAM, GTF2A2, IFNGR1, DNAJC25, ZFR, HSPA13, PRPS2, RPS25, DTYMK, CCNK, STX3, HMGN1, CTNNBL1, GNS, BIN3, PYGM, SFRP4, ANAPC5, NKRF, SRSF4, PSMD4, PMPCB, DICER1, NT5DC3, BOK, IFIH1, CPSF2, PSME4, GTPBP4, EPDR1, SCRN1, SERPINA6, TBC1D1, CHEK2, DDX55, MIEN1, MRPL43, SGCB, PIP5K1C, NCBP2, YLPM1, CEBPZ, UBQLN4, UTP20, COG6, NPM3, PLCB2, DNAJC7, LYRM2, UBLCP1, RALY, EIF3M, TFAM, AHSA1, PSMG1, ITGB2, SELENOW, KCNAB2, POLR1F, CACUL1, PTGS1, PTPN12, IFI30, ALDH1A1, MRPL39, CCT2, SUPT16H, SERPINH1, MX2, NUP37, PSMA6, RBBP7, MMP9, KDM5C, FBN1, CTNNB1, ZMYM2, NCBP2AS2, PTRH1, GFRA1, CLIC4, MSI2, CPSF3, FNBP4, CTSA, RPL13A, BRIX1, COLEC12, PARP4, ERP44, POLR2E, HNRNPK, RBM25, TRIP12, MTPAP, NSRP1, ALOX15, PLA2G4A, CLCN3, MRPS22, CTCF, NOL9, SSR3, OLFML1, PTPN1, G6PD, USP10, IKBIP, TIGAR, ATP1A2, PRDX4, XPO4, BRD2, POLR2H, EIF6, ADH5, LMOD1, PIGU, HSPA12A, PLBD1, MRPL15, SERPINC1, LMAN1, POFUT1, EXOSC9, DIS3L, UMPS, LAMA5, USP39, BPNT2, SEC11A, CLC, MKI67, FUT8, PLIN2, PARP14, MESD, PTBP2, NARS2, SRPK1, MCAM, MMP1, RPRD1B, RPS20, NOL11, TTYH3, DNAJB12, CENPB, SCARB2, INTS7, LIMD2, HSD17B12, KIFC1, NEFL, DCTD, ACTA2, RRBP1, DDX50, DPH5, CASP4, COPA, CYB5R4, MRPL3, RCL1, TBCEL, CADM1, MSH2, BAX, MPI, SERPINB9, CDV3, DPM1, LPP, C1GALT1C1, GFUS, SLC2A1, SCD, FTSJ3, IMPDH2, RPS23, GTF2E1, HMGB3, PNP, KNTC1, ACOT8, THBS3, DOCK8, PLIN1, THOC2, TMCO1, SKP1, MPZ, TMED9, BUD23, RPLP0, EIF4A1, TMOD3, CD2BP2, TINAGL1, STT3A, CDYL, STIM2, LAMP1, PLOD3, KIF11, PDS5A, ARPC1B, POLR2C, NDUFAF7, AHNAK, SF3A1, DDX39B, ATP13A1, G3BP1, PRMT1, APLP2, DHX37, CDC42EP4, ENGASE, NOP58, BZW2, SERF2, TOP3B, RIF1, MRPL50, SQSTM1, CCT7, FBLN2, MRPS24, XPNPEP3, GMPS, LEO1, NOC4L, RPA1, RBM15, DCN, TRIP13, POP1, EIF4A3, LAD1, NDUFAF2, PPWD1, CTHRC1, DTX3L, DDX31, JAM2, ASH2L, ACOT7, EIF3E, COL6A1, CACYBP, NCF4, PTGFRN, MRPS10, DMD, NUDC, ZMPSTE24, HMGB2, TTR, GLE1, LAMB1, PARVB, LUC7L3, SYMPK, BID, CCT4, SUGP1, RBM17, SORD, NUP62, RTKN, RMDN3, RCN3, GPRC5A, MRPL45, RPL4, BTAF1, RBP4, CUL4A, RBM8A, DPM3, PDLIM3, RNF20, SMARCB1, INTS1, CPQ, LOXL2, AQR, DNAJC5, RRP1, POLDIP2, NPC1, RBM19, CYP51A1, ADAMDEC1, SPRYD7, COPG2, PSMA2, LSP1, NSUN2, MRGPRF, IL18, TNS2, EIF3J, HAUS5, RALGAPA2, SARNP, SLC25A10, LUC7L, FKBP9, MX1, HACL1, SCAP, CNTN1, PLAT, ADH1C, DSTN, MYO1C, SSRP1, CNPY2, GFM1, PACSIN3, NUP188, ENG, SCN7A, TARDBP, TFG, CEACAM5, MYBBP1A, PWP1, UXT, PHAX, CYBA, STT3B, SERPINA1, CAVIN1, BIRC6, TPM1, PMPCA, STARD7, EIF3F, DHX30, PRKAR1A, NUP58, ATP1A3, SNRPE, GTF3C3, DNAJC19, TKT, CCN2, MRPS18B, NCAM1, CZIB, RB1, CDC37, MYL9, MED16, GNAO1, AAMDC, MYH11, ZC3H15, RPL8, SNRPB2, CORO1A, EBNA1BP2, GCA, HNRNPUL2, ABCF2, OGFR, MRPL37, EIF2A, SLC38A10, TMEM106B, MTA2, MTA1, TLE3, NIFK, SRPRB, RAD50, IRAG1, ALOX5, URB1, EPS8L1, PAN2, SLC12A9, CNOT7, PAPSS1, PHF3, RPS2, LARP7, HTATSF1, PPIH, NT5DC2, RFT1, DDX51, HLA-C, GSS, GPAT4, GPAA1, PIN4, TARS2, RFC4, DNAJB14, NCAPD2, WDR46, DIP2C, RPL27A, LARS2, ITGB1, HAGH, MED18, CCDC88B, POLD1, MRPS31, PPP1R12B, TRMT10C, DPYSL3, GNB4, NUP133, TMOD2, NUP155, UPF1, GIGYF1, TUBB2A, RANGAP1, TIMP1, PGLYRP2, MRPS34, ATP6AP1, MYH9, CNRIP1, KNG1, NME2, CCAR1, MYL6, PDCD5, HDLBP, RAB5B, MAD1L1, PSTPIP2, GPKOW, PTGES2, PDF, PHB2, MAP1A, BCAM, RPL17, DDX41, EIF3A, MAD2L1, CTU2, RFC5, LSG1, MSTO1, BKGD, TMED2, TLN1, HELZ, POLR3E, ALYREF, TFB2M, BOD1L1, HSP90B1, VRK1, TSPAN31, POGLUT2, TRRAP, REEP4, EXOSC3, GLCE, TMEM33, TFCP2, ELAVL1, DUS3L, PM20D2, RIOX2, SFPQ, MRE11, DENND2B, EIF4B, TMX2, DDX49, RPS18, MOSPD2, TAGLN, RSBN1, ITGAM, NPL, PRC1, PSMA3, UTP4, PALLD, HSPA14, EMILIN1, UQCC1, DSP, PTK7, POLR1B, IL4I1, MUC13, ILF3, STMN2, CDK7, HNRNPR, SSB, ROMO1, RARRES2, RPL5, DCAF13, PIGT, WDR43, PDLIM4, MTRR, CAP2, ASNS, RFC1, MYADM, MRPS30, PRG2, FOXRED1, CD38, ABCB7, GTF3C5, PRKAG2, PAM16, NCBP3, PEBP1, ANXA6, ARL6IP1, TAP2, SERPINF2, TIMM50, WARS1, ITGA9, ANP32B, FSCN1, SELENOS, ZNF598, ATAD3B, PNO1, SQLE, EIF4G1, ERGIC3, STOML2, PSMD2, EML1, NTMT1, MTIF3, BZW1, MRPL48, PFKFB3, TOE1, POLR3C, DNAJC9, TPM2, DDX47, P3H3, SF3B3, API5, PRKACB, OGFOD1, IPO9, AIFM1, GART, ARGLU1, GHITM, ARMC6, TOP1, MYO1B, NCAM2, HSPBP1, SEL1L, RNF170, IMP3, ANAPC1, PPP4R3B, LEMD3, SMC3, ILKAP, RPL35, POSTN, PIH1D1, CDK5, GNPAT, MRPL13, ALG5, SNTB2, MROH1, ARMCX3, RPS16, PRRC2C, ELOB, CNBP, CERS6, FN3KRP, ENDOD1, EIF2B4, ATM, MAPKAPK3, RPS17, SUPV3L1, SUB1, MPZL2, TOMM5, ANKRD22, ANAPC7, NOL7, PSMA4, NSMCE1, CASP8, SND1, MALT1, ADAR, RBBP5, COL28A1, SSR1, LSM12, MAT2A, SNW1, ERLEC1, GTF2E2, SLC25A19, NMD3, TALDO1, DNAJC2, PBK, PRPH, SNRPA, FTL, POLG, PDE2A, BAG3, MPO, INTS10, PLOD1, NCSTN, PAXBP1, MRPL40, YTHDC2, DHCR24, CD81, PML, FDFT1, DTNA, SYNGR3, LIMS1, EIF2S1, CPSF1, SRRM2, FCGBP, ISG15, FHL2, GTF3C1, APOA1, SRP68, GPM6A, FLNB, RPL30, XRCC6, RPS13, HSD17B7, DNTTIP2, OTUD6B, SORBS2, DES, HVCN1, PSMD6, AGK, HSPB8, EEF2, PRKAR2B, TASOR, NLN, NFYC, SF3B1, SDCBP, MCM6, FAT1, TSFM, P4HB, PLP1, P4HA2, PRELP, HAT1, PLPP2, C1QBP, SSPN, TBL2, DNAJC1, RPL31, DNAJC10, CES1, CD93, SRSF3, PFN1, PRIM1, PPP1R12A, THOC3, IPO7, DDX39A, DAGLB, GPX8, U2SURP, CP, AHNAK2, MXRA5, EIF3L, CAVIN2, RRP1B, ATP6V1C1, CLPX, RARS2, ITGAX, UBE2C, ISY1, PHB1, MFAP4, IDE, DCLK1, INTS12, PIK3AP1, DIABLO, PTPRE, INA, SACK1B, MRPL46, CCNH, PRPF19, STAU1, GRSF1, DPF2, LARS1, APCS, ATP6AP2, PBDC1, RSU1, RBM39, NACA, KARS1, LAMTOR2, IPO4, ANP32A, TSPAN6, CNN1, FMNL1, ARHGAP6, USP7, CNOT9, SUPT6H, CYBC1, ELAC2, MRTO4, MCM3, GET4, PRKAA2, RNASEH2C, TFRC, ARHGAP18, RPP25, NUDT5, GALNT6, CAMK2G, CDC50A, RPS6, NOP14, AKAP12, SLC7A1, ACBD3, PSMD3, RCC1, NASP, EIF2AK2, CHD4, RAB23, NDC1, CEMIP2, KRR1, PODN, TOP2A, NOM1, FOXK1, ACLY, PDLIM7, CNPY3, PLS3, SPAG1, RCN2, SMARCE1, RPS24, SMTN, OCIAD2, BAIAP2, SRSF11, COPE, NUDT19, DIS3, FAM76A, PSMD11, PRMT3, HM13, CTSB, POLRMT, COL6A2, SNRPD2, HNRNPA0, SON, GSK3A, NIP7, MRPL53, BIN2, NIPBL, NUP210, GMFG, KRT18, SF3A3, DHX16, INTS14, HAPLN3, SRPRA, FKBP11, GNL3, ATP2B4, SACK1H, UTP6, SSBP1, PGAM5, PRG3, CD46, SGCD, CLPP, RPL18, RPS21, SF3B6, APRT, CLDN4, DPCD, TIA1, DIAPH1, PRPF4, UTP18, CA3, TIMM17B, SGPL1, ABHD12, NCEH1, SYNGR2, GRB7, UPP1, ARHGAP15, NUP93, TMT1A, NBN, GLRX5, MED14, CD276, NUP43, MCCC2, CD82, RPAP3, QPCTL, NUP153, PCIF1, HDGF, PYCR3, MYG1, TAGLN3, H1-3, TXNIP, CSTF2, SRRM1, MAGOHB, SERPINE2, MNDA, SULT2B1, RPL38, IQGAP3, CCT6A, ITGA11, SERPIND1, RANBP9, FAF2, POR, NSUN4, PHF8, TTLL12, EARS2, MCM2, SRFBP1, MRPL18, MDN1, NAA50, UBXN6, FEN1, APMAP, UBXN7, STX16, PUS1, LYAR, TRIM28, SRSF7, RECQL, GTF2H4, ADD2, COL5A2, DDX54, PCK1, CPXM1, ACOT1, CRYAB, FLNA, XPO6, RPS3A, METTL17, RPSA, RPS27L, LHPP, PPP1R12C, SNCG, NAA15, RCN1, GTF2I, PARVG, PPP1R14B, CA2, PRKG1, AHCTF1, GALK2, CHI3L1, CDC23, EFTUD2, SERPINB1, MAGED2, FN3K, AMBP, GMIP, PMM2, PAF1, CSE1L, MYO1F, HSPE1, PUS7, THEM6, AMPD3, CLU, TSPO, SPARC, UTP15, DOCK6, LPCAT2, LIMS2, COX5A, NOL6, SPATS2, NOL8, TGOLN2, ILF2, SERPINB5, SYNCRIP, ARRDC1, MYO6, TFB1M, PRKCA, CELF1, PGP, MORF4L2, SF1, SF3B4, TPRKB, FASTKD4, FAM50A, PUF60, LAP3, MRPL9, GLRX3, EDF1, CHGA, PRKCI, PSME3, SNU13, HERPUD1, METTL1, RECK, SNRNP40, AZU1, IGFBP7, QTRT2, NPTN, ZG16, UCHL1, COLGALT1, MAK16, ETF1, WDFY1, KIF4A, ATXN2, NEK7, NUP88, EBP, HMOX2, CSPG4, FERMT2, SPOUT1, PRPF31, FNDC3B, HNRNPH2, SCAF4, TMPO, YBX1, BRI3BP, TDP1, RBM22, ARCN1, TCOF1, TYSND1, LRRC59, SBSPON, DTX2, KDM1A, ANKRD17, ARF5, ARPC5, GTF3C4, PDCD10, SPON1, MATR3, PSMA7, PRPF38A, MAP7, ZC3H13, RPL24, SH3GLB2, FCN1, MRPL23, HPX, RNASET2, CCDC51, PAFAH1B3, SH3BGRL, HNRNPH1, TMED5, PCNA, LRPPRC, POLR1E, CD36, TRMT1L, RPL7, DRAP1, EIF2B5, TERF2, WDR75, TMEM63A, THRAP3, RAB12, HSPA2, SLC4A1AP, VDAC1, CAND2, TRIOBP, MRPL44, DARS1, EMC2, INPP5D, NOC3L, TYMP, SGCE, NOLC1, HSPA5, TIMM13, TXNDC12, PTDSS1, RPL22, EEF1D, SMARCD2, WAPL, RPL18A, MRPL14, FAM91A1, RPS4X, DNAAF5, INTS13, ACTL6A, LYVE1, HPGD, SAP30BP, PWP2, TMED1, HSPA9, CAV1, DDX23, FKBP4, LDB3, RPL10A, ERAL1, GNA11, BCAS2, SMARCA5, TOMM20, NUDCD1, RNASE3, PPIF, PHF2, LTBP2, HNRNPDL, ITPR3, ENY2, MACROH2A1, RRS1, TPR, ACIN1, CDK12, RING1, ANKZF1, TRIM29, MCM7, PEX11B, CLP1, CHD2, RBM10, SERPINB8, CRABP1, GRHL2, THNSL1, PLOD2, SF3A2, ATP5IF1, GLB1, TBC1D10C, CDK5RAP1, PTCD1, EIF3G, HMBS, TRIP11, GIGYF2, RNMT, YARS1, CCT8, NDRG2, NOP16, MTREX, TPD52, SYNM, CAVIN3, CNOT3, HLA-DRA, TTI1, PROM1, CHORDC1, SCARB1, MYO1E, SYVN1, GSPT1, SEC62, NUP85, RRM1, RBBP6, TNPO3, HCFC1, YJU2, ITGB3, HEATR1, SPTBN2, CIAO1, SLTM, RARS1, CACTIN, RTF2, UCHL3, FBL, TMOD1, THOC1, NCBP1, ASCC1, CRTAP, GCN1, PBRM1, DEK, CDC27, RAC2, DAG1, DIDO1, TRNAU1AP, RPL3, ACSL5, TES, COQ10B, MDH1, DDR2, CAPRIN1, MRPL22, RPL35A, PSAT1, FAP, PPP4R2, HNRNPA2B1, FERMT1, HS2ST1, SOAT1, CORO1C, HYI, CNOT2, ATRX, UBAP2, NSUN5, DDX21, RPN2, PSME1, CXADR, ABI2, TIAL1, GTF2F2, LIG1, GOLT1B, SMPD4, RBM6, SULF1, WDR18, TUFM, MRPL30, AGPS, LPGAT1, DPH2, CRLF3, CTSK, ORC2, NUP98, DHX15, PIGO, COPB1, CRMP1, NXN, PSMC5, MLKL, LTBP1, SEPHS1, LCN2, PRMT6, PAXIP1, OAS3, DHX9, ADNP, MAPRE3, IRS2, EIF5B, UBTF, UTP11, RPL6, RCC2, AUP1, MLEC, RANBP2, TOM1L2, SLC26A3, PPID, FKBP3, CPOX, APBB1IP, PTBP1, HNF4A, ZYX, MIPEP, MRPL20, PPIL4, TECR, LANCL1, MTHFS, ILK, FCER1G, HSP90AA1, GTPBP10, CCAR2, APEX1, EWSR1, ORM2, CWF19L1, SAMD9, APOL2, MRPS18A, LSM7, PFDN4, MRPS35, CARS2, RPS29, FCF1, EIF3B, DAAM2, HNRNPAB, FANCI, DDX20, ACAD9, GC, ANTXR2, SFXN4, MRPS26, NMT1, CDKN2AIP, HK3, RBM12B, DDX42, MMP12, PLCD1, HSPB1, RPL37A, GTF3C2, SPTBN4, TPM4, HDGFL3, TARBP1, CALR, PDCD2L, M6PR, GAP43, CALD1, LUC7L2, SLC25A32, VAV1, NUP50, SLFN5, U2AF2, CSRP1, RPL7A, CHD1L, PTPRM, DCTPP1, KCTD12, PPIG, SLC25A13, RPL9, LSM3, CCDC186, ALG1, ZFYVE21, NOP56, DMPK, HLA-DRB5, UHRF1, LUM, PABPC4, BPI, SLC7A5, ARHGAP10, PAICS, DIMT1, SRSF1, TCERG1, LYN, GATM, POLR1D, NSDHL, ITPR1, S100A11, UQCC4, EPHX2, NAA25, ECPAS, GLUL, MRPL1, ZDHHC6, WWP2, AHSG, CD59, JTB, PREP, HCK, OSGEP, CLPTM1, TAF6, FKBP10, CCDC43, MAGT1, S100A12, MARS2, CYBB, SMC2, S100A8, PES1, FUBP1, LSM6, MMP8, SPEG, RNF40, MRPL21, THBS2, CALU, LARP1, FKBP7, AK1, MFAP1, TRAP1, NOA1, SRSF10, GDI1, MED8, PSMB3, DPT, NUCLEOLIN, HMGCS1, NXF1, TUBB4A, PSMD14, CCT5, NELFCD, CLUH, UBFD1, THUMPD3, MTDH, PPM1B, DNAJB5, PHF5A, POF1B, DCAF1, SART3, TMEM87A, NEXN, RPP30, RNF121, AKAP1, ITIH5, KCNMA1, FABP4, ACSL3, LY75, ZKSCAN1, TRA2A, NELFE, CA1, PPP1R14A, CKMT2, CADM3, OSBPL8, GGCT, SORBS1, HELLS, BYSL, ANKHD1, RPL37, DDX27, SETX, EHMT2, SOD2, TMEM70, ETFDH, HEATR3
